Source: Rummagene, which extracts columns of genes from supplementary tables. Genes are given as human symbols even where the study used another organism, and not in the table's order.

Genes (102): ARG1, BTLA, CCL11, CCL2, CCL20, CCL22, CCL24, CCL26, CCL3, CCL4, CCL7, CCL8, CD27, CD274, CD276, CD28, CD40LG, CD47, CD48, CD80, CD96, CDH1, CSF1, CSF2, CSF3, CTLA4, CX3CL1, CXCL1, CXCL10, CXCL11, CXCL12, CXCL13, CXCL5, CXCL8, CXCL9, FGF2, HAVCR2, HGF, ICOSLG, IDO1, IFNAR2, IFNG, IL10, IL13, IL15, IL16, IL17A, IL18, IL1A, IL1B, IL2, IL20, IL21, IL22, IL23A, IL27, IL2RG, IL3, IL31, IL4, IL5, IL6, IL7, IL9, KITLG, LGALS9, LIF, LTA, MICA, MICB, MIF, MMP1, NCR3LG1, NECTIN2, NGF, NT5E, PDCD1, PDCD1LG2, PRF1, PVR, RAET1E, S100A8, S100A9, SIGLEC7, SIGLEC9, TIMD4, TNF, TNFRSF10C, TNFRSF18, TNFRSF1B, TNFRSF8, TNFRSF9, TNFSF12, TNFSF13, TNFSF13B, TNFSF14, TNFSF4, TSLP, ULBP1, ULBP3, VEGFA, VSIR
Column: fimmu-13-965905.nxml--Gene
Caption: Luminex kits (Luminex Inc, EE.UU.) used for this study are described in detail in **Table 2**  List of soluble immune factors in the studyCSF3CSF2CXCL1HGFIFNAR2IFNGIL1AIL1BIL2IL2RGIL3IL4IL5IL6IL7CXCL8IL9IL10IL12β/IL12αIL13IL15IL16IL17AIL18IL20IL21IL22IL23AIL27IL31CXCL10CXCL11LIFCCL2CCL8CCL7CSF1CCL22MIFCXCL9CCL3CCL4CCL20MMP1KITLGCXCL12TNFLTATNFRSF1BTNFRSF10CTSLPCXCL13NGFTNFRSF8CD40LGCXCL5CCL11CCL24CCL26FGF2CX3CL1VEGFATNFSF13TNFSF13BTNFSF12TNFRSF18TNFSF14CD28CD80TNFRSF9CD27CTLA4PDCD1CD274PDCD1LG2IDO1BTLALAG-3HAVCR2TNFSF4CD276CD47CD48LGALS9ICOSLGTIMD4VSIRMICAMICBULBP1ULBP3RAET1ECD96PVRNECTIN2NT5EARG1SIGLEC7SIGLEC9PRF1CDH1NCR3LG1S100A8S100A9

Paper: PMC9554405
